Paper: PMC2710532
Source: Rummagene, which extracts columns of genes from supplementary tables. Genes are given as human symbols even where the study used another organism, and not in the table's order.

Column: v1.xml-Table_1-Protein_b
Genes (6): HMGB1, HMGB2, HMGB3, PARP1, PRKDC, UBTF

Column: v1.xml-Table_2-Protein_a
Genes (5): HMGB1, HMGB3, PARP1, PRKDC, RPA1

Column: v1.xml-Table_3-Protein_a
Genes (14): DDB1, HLTF, HMGB1, HMGB2, HMGB3, PARP1, PRKDC, RFC1, RFC2, SMARCA4, SMARCC2, SUPT16H, UBTF, YBX1
